Paper: PMC7160557
Gene lists read by software from the paper's tables and supplementary files (Rummagene). Names were converted to human gene symbols, whatever the organism studied; row order is not kept.

Column: Supplementary_Data6.xlsx-Sheet1-Table_SV_List_of_subtype_differences
Caption: in C1 (Fig. 4B). The differentially expressed genes contained a total of 888 genes (**Table SV**)  Supporting Data
Genes (541): ACAN, ACTL6B, ADAMTS10, ADAMTS16, ADAMTS4, ADGB, ADH1B, ADH4, AEBP1, AFF3, AGR2, AGTR1, AHSG, AKAP14, AKT3, ALKAL2, ALLC, ALPK2, ALX1, AMBP, AMY1B, ANGPT1, ANTXR1, ANTXR2, ANXA8L1, AQP7, ARHGAP31, ARHGAP36, ARID3C, ASIC2, ASPA, ASPN, AZGP1, B3GALT2, BACH2, BANF2, BCHE, BCL6B, BDKRB1, BEAN1, BECN2, BLK, BNC1, BRINP1, BTBD19, C11orf16, C11orf96, C1QL4, C1QTNF7, C1orf87, C20orf141, C4orf54, C7orf57, CABCOCO1, CACNA1C, CACNA1G, CACNG2, CACNG7, CALCA, CALD1, CALHM5, CALR3, CAMK2A, CAMKV, CARTPT, CATSPERD, CAV1, CBLN4, CCDC190, CCDC60, CCDC73, CCL11, CCN4, CCNO, CCR7, CD164L2, CD207, CD248, CD300E, CDH18, CDH23, CDHR4, CDKN2A, CEACAM3, CEACAM4, CEACAM6, CEACAM7, CEL, CELA3A, CELF3, CEP295NL, CES5A, CFAP100, CFAP221, CFAP276, CFAP299, CFAP52, CFAP57, CFAP74, CFD, CHIA, CHRND, CHST4, CIBAR2, CIDEC, CILP, CILP2, CIMIP2B, CLEC4M, CLGN, CLVS1, CLXN, CNFN, CNMD, CNN1, CNRIP1, CNTNAP1, COL16A1, COL1A2, COL21A1, COL4A1, COL5A1, COL5A3, COL8A1, COMP, COX6A2, COX7B2, CPB1, CPNE6, CR1, CR1L, CRABP1, CREB3L1, CRHR2, CRIPTO, CRISPLD2, CRYGD, CSAG2, CSAG3, CSN2, CSPG4, CST5, CT45A1, CT45A3, CTSE, CXCL12, CXCL17, CYP2B6, CYP2C18, CYP4A11, DAB2, DACH2, DAPL1, DAZL, DCAF8L2, DCHS1, DDC, DDX25, DEFB4A, DGKB, DHH, DHRS2, DKK1, DLGAP2, DMRTA2, DNAAF1, DNAAF6, DNAH11, DOK6, DPT, DRC1, DRD1, DRP2, DSG4, DUSP1, EBF2, EDNRA, EFCAB12, EFHC2, EGR2, EGR3, EHD2, ELAVL2, ELFN2, ELL2, ELN, ENKUR, ENTHD1, EPHA3, ETV1, EXTL1, F2R, FAM3B, FAM81B, FCRL1, FCRL3, FCRL5, FEV, FFAR2, FGF10, FMO2, FOLR1, FOXA3, FOXC2, FOXF1, FRMPD2, FZD1, GABRB1, GABRG2, GALR1, GARIN5A, GAS1, GAS2L2, GAS7, GATD3, GDF10, GFRA1, GFRA2, GGT5, GHR, GIPC2, GLP1R, GPR87, GPX2, GRIA1, GRIN2C, GSTA1, GTSF1, H2BW2, HAND1, HAS1, HAS2, HBQ1, HELT, HHATL, HINT2, HMGCS2, HOXC11, HRH2, HTR1B, IFI27, IFNB1, IGDCC3, IGFN1, IGLON5, IL16, ILDR2, IMPG2, INA, INHBA, INSRR, IRAG1, ISM1, ITGA11, IYD, JCAD, JPH2, KANK4, KCNA3, KCNE4, KIAA2012, KIF26B, KLF1, KLF2, KLHL4, LAMA4, LAMB1, LCN2, LDB2, LEP, LHCGR, LILRA4, LILRB5, LIN7A, LMNTD1, LRCOL1, LRFN5, LRP1B, LRRC18, LRRC31, LRRN4, LRRTM3, LY6L, MAB21L2, MAB21L3, MAGEA1, MAGEA12, MAGEB6, MAGEE2, MAP1A, MAS1, MATN3, MCHR1, MCIDAS, MDFI, MEIG1, MEIS3, MESP1, MICAL2, MLC1, MMP10, MMP19, MMRN1, MN1, MORN5, MPPED2, MRAP, MRGPRF, MS4A2, MSX2, MTLN, MUCL1, MXRA5, MYBPHL, MYH1, MYH13, MYH15, MYH6, MYL7, MYMK, MYPN, NAA11, NALCN, NCCRP1, NDUFA13, NEDD4, NEFH, NEFL, NEFM, NELL1, NGFR, NHSL2, NID1, NKAIN1, NKD1, NKD2, NLRP12, NPAS3, NPAS4, NPFFR2, NPY5R, NR0B1, NR2F1, NR4A1, NR4A3, NRXN1, NTMT2, NTRK1, NTRK2, NUAK1, NWD2, ODAM, OGN, OLFM3, OLFM4, OLFML3, OMD, OPN1LW, OPRPN, OR2L2, OR51E1, OSR1, P2RY14, P2RY8, PADI1, PAGE4, PAH, PAK3, PAK5, PAPPA, PAPSS2, PAX5, PAX7, PCDHGA12, PCDHGA7, PCOLCE2, PCSK2, PDE1C, PDE2A, PDGFD, PIERCE1, PLA2G2A, PLA2G5, PLA2G7, PLAC1, PLAC9, PLAU, PLEKHG7, PLIN1, PLN, PLP1, PLXDC1, PLXNB3, PNMA5, POPDC3, POU2AF2, PPBP, PPP1R12B, PPP1R42, PRICKLE1, PRKAG3, PRL, PRLHR, PRND, PRR18, PRRX1, PRSS1, PRSS41, PTGFR, PTGIR, PTPRD, PTPRT, PTPRZ1, RAB31, RANBP3L, RASGRF2, RAX, RCVRN, REG1A, RGS2, RHBDL3, RHBG, RHOBTB3, RIBC1, RIPPLY1, RND2, ROMO1, RSPH10B2, RSPH4A, RTL1, RUNX1T1, RXRG, S100A2, S1PR5, SAA4, SALL1, SCGB1D4, SCGB3A1, SCN3A, SCT, SCUBE1, SDC1, SDR9C7, SELE, SERPINA6, SERPINE1, SERPINF1, SGCA, SH3PXD2A, SHISA8, SHOX2, SHROOM4, SIGLEC6, SIK1, SLC13A2, SLC28A2, SLC2A3, SLC32A1, SLC38A8, SLC4A1, SLC51B, SLITRK5, SMIM22, SMIM24, SNAI1, SNAI2, SNCG, SPATA31C1, SPHK1, SPMIP6, SPON2, SPRR3, SRPX2, STAB2, STAR, STEAP1B, STEAP4, STYXL2, SULF2, SVEP1, SYCE1, SYT4, TAC1, TBX4, TBXT, TCHHL1, TEKT1, TEKT4, TEX15, TEX29, TFF1, TFF3, TGFB1I1, THBS2, THPO, TIMD4, TIMP3, TKTL1, TLL1, TMEM132D, TMEM190, TMEM213, TMEM72, TMEM82, TMSB15A, TNFRSF8, TNR, TOX3, TP63, TPSB2, TRABD2B, TREH, TRIM43B, TRPM1, TSPAN11, TTC29, TTLL6, TUBB8B, UBE2QL1, UBL5, UCN3, UQCC2, UROC1, USH2A, VEGFC, VGLL3, VSTM2B, VWA3B, VWA5B1, WFDC2, WNK4, WNT11, XPNPEP2, ZCCHC24, ZEB1, ZFHX4, ZNF474, ZNF521, ZNF536, ZNF648, ZPLD1
